Source: Rummagene, which extracts columns of genes from supplementary tables. Genes are given as human symbols even where the study used another organism, and not in the table's order.

Genes (8): XDH, PACSIN2, MOCOS, ITPA, AOX1, TPMT, NUDT15, IL6ST
Column: srep34658.nxml--Gene
Caption: there was enrichment for deleterious variants within the MOCOS gene and the AOX1 gene (**Table 4**)  Deleterious variants occurring within the group of individuals with intolerance to thiopurinesTPMT activityDiagnosisGenderIDsTPMTMOCOSXDHAOX1IL6STNUDT15ITPAPACSIN2

Paper: PMC5050412
